Paper: PMC9598927
Source: Rummagene, which extracts columns of genes from supplementary tables. Genes are given as human symbols even where the study used another organism, and not in the table's order.

Column: biomedicines-10-02334.nxml--mRNA
Caption: The three selected oncogenic regulatory axes are HOTAIRM1/miR-182-5p/ERO1A, GOLGA8B/miR-30d-5p/RUNX2, and PDCD6IPP2/miR-23a-3p/HOXA1 (Figure 4F and **Table 1**)  The selected potential oncogenic and tumor suppressor ceRNA modules (lncRNA, miRNA, and mRNA)ERO1ARUNX2HOXA1FAM241A (C4orf32)GPM6AHECW2
Genes (5): HOXA1, GPM6A, ERO1A, RUNX2, HECW2
